Source: Rummagene, which extracts columns of genes from supplementary tables. Genes are given as human symbols even where the study used another organism, and not in the table's order.

Genes (6): CCK, CNR1, GAD1, NPY, SST, TAC1
Column: 41598_2023_27977_MOESM1_ESM.docx-0-Supplementary_Table_1_Candidate_drugs_targeted_by_the_hub_genes_1
Caption: using DGIdb. A total of 76 candidate agents for AD treatment were identified (Fig. **1**)  Supplementary Table S1

Paper: PMC9837191
